Paper: PMC4848996
Gene lists read by software from the paper's tables and supplementary files (Rummagene). Names were converted to human gene symbols, whatever the organism studied; row order is not kept.

Column: ijms-17-00540.nxml--Gene_Symbol
Caption: MS/MS data against the human section of the UniProt database (Version 20140709, 88,993 sequences) (**Table 1**)  Protein expression levels measured in the leiomyoma and in the myometrium proteome as identified by MALDI-TOF/TOF or LTQ-Orbitrap XL mass spectrometer and classified by their corresponding biological process and subcellular localization. Only the most relevant biological processes are reportedFABP5CRABP5ANXA4MDH1LDHBGOT1FHL1GNB1PTRFCCT5PDIA3SERPINA1ACTC1KRT1CALM1TUBBLMNAKRT9MYL9DESALBAP1M2IGAH1LASP1
Genes (22): ACTC1 ALB ANXA4 AP1M2 CALM1 CAVIN1 CCT5 DES FABP5 FHL1 GNB1 GOT1 KRT1 KRT9 LASP1 LDHB LMNA MDH1 MYL9 PDIA3 SERPINA1 TUBB
